Gene lists read by software from the paper's tables and supplementary files (Rummagene). Names were converted to human gene symbols, whatever the organism studied; row order is not kept.

Genes (224): PATL1, CCNY, AMPD3, TNFRSF1B, LGALS3BP, TGM2, NOD1, IL1A, ZFP36L2, QPRT, NCF1, PPT1, GAS2L3, MLLT6, FOS, SIGLEC1, ADGRE1, APRT, DSE, CORO1C, RAI14, GADD45A, CLEC10A, TNIP3, TTC39B, IRF2BP2, KCNJ2, PLPP3, TNIP1, ITGAV, MARCKS, APBB1IP, HIF1A, CD69, PLIN2, TRIM25, SLC5A3, TUBA1C, CD300LF, EHD1, FGD2, APEH, SORL1, ATP6V0A1, PIM1, PTGER4, NABP1, IL17RA, ADORA2B, IL15RA, SAMSN1, CXCL1, CD36, LITAF, MFNG, TSEN2, NDUFAB1, TGFBR2, AGPAT4, B3GNT2, DOCK10, TNFAIP2, FMNL2, SLAMF7, CXCR4, TM6SF1, PIM3, C1QTNF1, RGL1, RAB29, CFLAR, IDH1, DHRS9, NCF4, ELL, ADO, PDE3B, F13A1, KLF2, TDRD7, PPFIBP2, FUCA1, BTG1, MGAT4A, EDN1, DUSP3, ITGA4, TSC22D1, DUSP10, SLC25A28, RCSD1, UGCG, LMO2, SLCO2B1, RIN2, KLF4, P2RX4, SCARB2, BTG2, IFNAR1, SH3TC1, TRAFD1, HADH, ARID5B, PRKCH, TENT5A, IL6, SLC16A10, CCND2, GPR132, PPARG, PTMA, PTPN22, RARA, SLC41A2, CD300A, SPAG9, COMMD9, LIPA, MAP3K1, ANPEP, F5, IKBKE, ALOX5AP, HESX1, VCL, TNFRSF21, SOCS1, TANK, DUSP6, AXL, HCFC1R1, B4GALT5, RNF144B, MAP4K1, HPCAL1, ELMO2, RTP4, PLXDC2, SLAMF9, PECAM1, SMOX, CCL8, SVIL, PGS1, LMNA, P4HA2, CCL3, IQGAP1, EHD4, CSF3, SERPINB2, ATG4C, ARHGAP18, FFAR2, MFSD1, TKT, FAR1, SORT1, SERPINE2, ATF3, GSDMD, CD9, PLA2G15, BAZ1A, IL15, CREG1, PDGFC, MAPKAPK3, IFIH1, IRAK2, BANP, LY86, APBA3, CHIC2, CCR2, ATP5PO, EVL, SLC1A2, PLXNC1, MBP, LRP12, LHFPL2, ITPR1, MPEG1, NCOA7, MGST1, PLA2G7, RND3, INSIG1, LY96, ITPK1, SLC25A37, FTH1, ENC1, CHPT1, CDK6, BATF, PLD1, MAF, DOP1B, ANGPTL4, NINJ2, ABCA1, ARHGEF2, LGMN, SNX10, LY6E, NAV1, TNFAIP3, TOMM20, TMEM140, MTDH, DMXL2, GCNT1, GATM, RILPL2, MAP3K8, NOCT, NR1H3, RBPJ, PTPN2, TBXAS1, ADCY7
Column: pone.0037349.s010.xlsx-Blatt1-SYMBOL
Caption: **Table S3**  List of genes differentially regulated in macrophages infected with Listeria in compared to non-infected macrophages.(XLSX)  Click here for additional data file

Paper: PMC3357414
